Paper: PMC10154691 (part 2 of 3)
Source: Rummagene, which extracts columns of genes from supplementary tables. Genes are given as human symbols even where the study used another organism, and not in the table's order.

Column: Table3.xlsx-RI_MATS_ReadsOnTargetAndJunctio-geneSymbol
Caption: Click here for additional data file
Genes (1390): SSR2 NELFCD MAPK15 TMEM164 ITGB1BP1 FBF1 SHFL PRC1 PRAME DTX3 GGNBP2 GLT8D1 BTN3A2 BBS2 PQBP1 CCAR2 NCOR2 CBY1 SMARCE1 SELENBP1 GPAA1 DENND5A TPM1 NEURL4 ARAP1 RALGDS GUK1 SLC25A3 MRPL28 COQ10A SLC12A4 MRPL55 TANC1 EMD KANSL2 EIF2B5 RELL2 MXD3 JMJD7-PLA2G4B PITPNM1 CIRBP PTK7 REV1 RPL3 NCAPH2 DBNL ISYNA1 NOP53 HPN RBM45 NUP62 CLK3 IFFO1 NFKBID FAHD2A RPP30 COMMD7 BAZ2A SLC26A6 RAB34 DPH7 CLK1 CAPN10 ADAMTS10 STAU1 TRIM16 RPS21 HEY1 MTCL1 ADARB1 MTMR11 SLC4A2 RUSC1 KLHDC2 RACK1 OAZ1 ATXN7L3 SLC25A37 SBF1 BAP1 TRMT112 ALDH16A1 MED22 TRMT1 WDR90 P3H1 APEH RBM39 MUS81 LAT FTSJ1 DPH1 IZUMO4 SLC25A11 ENOSF1 CCDC159 COPS6 SLC35A5 TIMELESS P4HTM USP11 INTS4 ARL8A NUP88 METTL23 PSMC5 PDIA2 KIAA1671 GRINA TKFC USP16 GMPPA GCDH MCOLN1 CNOT3 BRCA1 GPAT4 CDK5RAP3 MAP2K2 GALE CSE1L IRF9 MAN2C1 HMGN2 HDAC10 RAD54L2 IRF3 RNH1 CBARP PPIL2 ORC6 BMI1 SEC61A1 SH3BP2 MECR RNF215 SRRT ABTB1 PSMC3IP CFAP410 SMARCC2 CUL9 SRRM2 NOL8 FBXL6 FUT1 MAGED1 DUS3L FGFR1 EEF1G ZNF598 SRSF7 AXIN1 RPL22 BRF1 WDR55 RMND5B LPCAT4 SFI1 PSMC1 MAP7D1 PNPT1 RPL13A SYNE3 ZNF317 OS9 MICOS10 FDPS ADAM9 FAM133B SIRT2 RNASEK CASC3 UNC119 TMEM218 TJAP1 ABCF3 RAD52 RPL4 ROMO1 NPC1 GTPBP4 NEIL1 ZSWIM8 ATXN7L2 HMG20B SCYL1 GRIP2 ASAP3 EFCAB7 ID1 CAD SHISA5 DZIP3 POMT1 POFUT2 TMEM91 EIF4G2 NAALAD2 PCIF1 EXOSC8 PIDD1 TMEM79 MTX1 NPEPPS SLC39A13 TONSL POLR1G MEN1 TFAP2A STOML2 SLC25A39 KCNC3 MAPKBP1 GET4 SNRK TTC23 PIAS3 TAF6 PPFIA3 CTC1 TAMM41 SSR4 FADS3 RPS16 ZCCHC8 KRTCAP2 CLMN MED8 COG4 BCL3 WDR73 SORBS3 RPL30 ZNF226 GTF2H4 HAUS7 DVL1 NECAP2 TRAF4 GTPBP2 KLC3 GNPTG ZNG1A PRDM5 RAPGEF3 STX16 ELP5 DYNC1H1 PLA2G4B NAT9 TMEM259 USE1 B4GALNT4 DEK HLA-DMA SF1 ADGRB2 CYTH2 PER1 CYB5R1 SLC6A9 ITPRID2 OGT PCNX2 GNL3 DHX57 RRP8 AKAP8L SIGMAR1 NFE2L1 RPS2 ZBTB21 CTSF ZNF655 PELP1 HSD17B4 CSNK1D ACAD8 ZNF789 KRI1 TMEM147 CAMKV COMMD3-BMI1 PTPRS JMJD8 HPS4 GBA1 ABL2 RPS27L CASKIN2 TRA2A DMKN HDAC6 PRR14 SYMPK VPS51 CDC42SE1 ILF3 MPPE1 SLC25A1 PCK2 CARD8 CLK4 HECTD3 MAN1B1 SF3A2 TMED9 AP5Z1 ABCB6 ULK3 ANKZF1 TRPV6 PDHB USP5 EIF5A YJU2B INPPL1 DNAJA3 GLG1 TSPAN17 WDTC1 WAC NECAB3 RBM8A CCNP PRMT5 CHORDC1 GATD1 PGGHG THAP7 XRCC6 SASH1 NARS1 DLG1 IMP4 TAF1D ELMOD3 TECR REX1BD NIT2 NUDT17 MBD1 GAK LAMP1 PPP2R3B OXA1L GRSF1 LSS SEMA3B POLR2G ANKRD39 LUC7L SSRP1 GCSH NEK8 COP1 TLE2 COX4I1 BIRC5 MRPL2 CUTA PSMD4 IPO4 MANBA POMGNT1 TUBA1A SKIC2 TMX2 CCDC14 GLYCTK PTBP1 TUBGCP6 SLC67A1 MTPAP KDM6A MAP4K1 ZSCAN25 ZMYM3 PSME1 PHKG2 ORC2 TTC14 IL17RC CELF2 PHF7 TRIM33 CTU2 APTX ZFAND2B FNTA INTS11 KLHL21 PLEKHG2 AKT1 NOL11 MKRN1 CSNK1G2 BECN1 SMTN ACTR1B CUEDC1 PREB EXOC3 ZFAND1 NOSIP RSRP1 MAPKAPK2 RAD23A SPAG8 RBM3 PABPC1 NPRL2 AP3D1 GGA1 ST3GAL1 PAXX COL9A3 TMEM208 CDCA3 SLC29A1 AAAS FAH LIG3 LSR DDIT3 GSTK1 NPDC1 RPP21 CYP27B1 NID2 CD55 SUPT6H CPT1B BCKDK HDGF RABL6 VPS52 RSRC2 ASPSCR1 UBXN6 ISCU ABCA2 PICK1 NEK9 UCHL1 TCF3 RHBDF2 ARID5A UPF1 IL12A CASP2 KRIT1 MINK1 NIT1 PPP1R16A DOCK6 SNCB LAMB2 DNAJC4 MAGED2 ANKS3 COPG1 PLXNB2 PPIE KAZN HCN3 TMEM116 MRPL4 DDX51 LIME1 GPR108 EXOC7 NSMF MYO9B RMC1 FKBP2 CTPS1 LIMD2 TPCN1 SLC3A2 VASP PIGQ PCBP4 SNRPA1 FTSJ3 NOP56 TSLIG3C PKD1 PCCB MAT2B CLEC16A TUFM UNC45A VIM TXNRD2 SASS6 TRAPPC13 CALM3 ZNF76 RPS15A SETMAR BRMS1 SAT2 RNF44 CDC45 SMYD2 RBM41 NUBP2 RNF126 PSMD8 UQCRC1 UBE2V1 COMMD4 COQ8A GALT AFAP1L2 DHX8 ETAA1 SNX17 CEP170 LPCAT3 TCOF1 DXO NAA25 FIGNL1 RPS9 DCAF13 CCS RCCD1 RNF214 MMS22L SRSF4 MIIP PDZD7 CHRD ERCC3 PCYT2 SULF2 GPS1 HSPA9 RPL35 EPN3 SSB NME4 NMRK1 METTL17 RPS11 MAZ NSUN5 PYCR1 ATF4 ZNF266 WHR1 HEXD ZNF75D RASL10A YIPF3 ARHGEF1 HDAC1 CDC16 ING4 MAN2B1 TCF25 TMEM9 MRPL34 PLCD1 NDUFS2 QKI B4GALT3 MYL6B TRIM41 SPINT2 NDUFA10 HTRA2 CCDC57 RPS27 CXXC1 POLR2H RENBP RNF181 AMT DYNC2I1 ENO2 SEC31B BTNL9 TSPAN4 MYBBP1A TTC31 DDX24 MAP3K6 ADA CCDC180 DOCK9 POLD1 PAPOLG FCSK SLC33A2 RANBP3 C1orf35 XPO1 ARHGDIG MICU2 DOCK8 ENTPD6 RAB4B HELZ2 CNBP RGS2 SGSM3 STUB1 ADD1 AP1G1 RPS7 HLA-A MARF1 PMM1 THADA U2AF1L4 MPDU1 RNF220 TBL3 CCHCR1 TMEM175 DHPS E2F4 APEX1 CPSF7 TTC8 DNAJB2 LMNTD2 CAPNS1 MCRS1 MAP3K12 TMEM120A EIF4A1 SNAPC2 DHRS13 COMMD3 TRIP6 PSMD2 YWHAB TCTN1 DPAGT1 EIF3G BAIAP3 B4GALNT1 CHD6 NCK1 ZZZ3 ACAD9 CORO1A IDI1 RABGGTA ZNF232 CKMT1B METTL25B GOLGA2 HIRIP3 USF2 EEIG1 TBC1D20 ATP6V0B PPP1R12C PSMA4 GIT1 B4GALNT3 DDX46 NGDN CCNI SETDB1 CCDC78 HNRNPC KHSRP TNS2 STX4 GGA2 CLCN7 THAP3 HAX1 TMEM234 H3-3B ZNF248 SUN2 RIOK3 NUP54 MED25 RRM2 CDC23 EXTL2 DHRS1 COMTD1 ECEL1 ACTB MED23 SEC14L1 SH2D3A KDM5C ITGA7 FAM3A IFT140 ZNF580 PTPRM LDLRAP1 PDXDC1 ZNF446 NDUFV1 ORMDL1 HMBS CPSF1 CREB3L4 ANKRD13D EPS8L2 TIMCC STX10 COQ6 NRBP2 DRG2 CREB3 MACF1 ILK NME3 MCUB TCF19 CUEDC2 CYP4V2 HLA-B FSAF1 TACO1 CRACR2B CDK16 TOP3B ACAD11 IDH3G CCDC88B SMC4 PFKL PLEKHG3 PDLIM4 CDCA2 CFAP119 CENPT CNTROB NIFK PPM1M HNRNPH1 CLDN15 ECHDC2 DTNB ROBO3 EFTUD2 PNCK ARHGEF16 TIAL1 PLPPR3 PRPF39 DPF1 ATF3 TMEM161A VPS13C SLC25A45 KLK3 H2AZ1 NPHP4 METTL22 EHMT2 FDXR CIAO1 DPM2 GSTZ1 BRAT1 HSF4 SEC24C KLHDC4 CDCA7 CAPN2 ADAMTS1 AKT2 S100A13 ZWINT SOCS2 FIBP NSD1 CC2D1B SCARB1 SLC2A4RG MCAM SHMT2 BCAM LRRC41 LMNA MAP3K10 PNKP LARGE2 INTS6 MED16 TCIRG1 SETD5 CCNL2 MSANTD3 GFUS TRPT1 KIAA0319L PKN1 ATG16L1 ANAPC5 OGFOD2 BUD23 TMEM25 SPSB3 GNB2 PNISR GPATCH4 NEMF HSPH1 HMGA1 NT5DC2 IFT43 RASSF4 CERS4 SREBF1 SYNE4 DEF8 PFKM TRO UBR1 SCAMP2 PPME1 FAM50A DALRD3 ABHD11 FAM219B MIB2 MLXIP UBXN1 FBXO9 PISD PRCC RUVBL2 KLK2 DDX55 NICN1 PRPF31 POLR3GL ZNF711 MPV17 PI4KA SLC1A5 ZBED11 NARF EWSR1 DRC3 PRPF38B XPNPEP1 RPL18 ZNF384 HLA-C WDR24 TRIP10 MOV10 NUDT22 MYO19 ZFC3H1 SOD2 MRRF NR2C1 XAB2 HMGN1 MLXIPL TMEM80 TROAP INTS8 ARF1 RBCK1 SPAG4 CCNDBP1 CPNE1 DVL2 CCNK EDC4 NAGK XPOT PRORP PMPCA PITRM1 CIZ1 DCT CLK2 DCAF15 PCYT1A MLF2 UBE2D2 FAAH NPHP1 LARP1B ARHGEF4 CHTOP AAMP HGS DDX11 KDM3A HYI XBP1 ARRDC1 RIPOR1 CTDNEP1 ATG4D ELAC2 SUPT7L DCLRE1B ZC3H18 SNRPE PLTP MST1 UCKL1 TTLL3 PPP5C INO80E CDIPT STK40 NDUFS3 MAU2 CELSR2 C14orf93 AFTPH MCM7 SMPD4 DMTN EXOSC9 CRELD1 NAA40 RPS6KL1 SYVN1 SPATA7 NMRAL1 EIF6 TIMM50 E4F1 PRPF8 NSMAF WDR46 CPLANE1 USP34 VARS2 GPS2 ZFYVE19 CAPN1 ACBD4 NUP188 EMG1 PRP4K RPS15 AKR1B1 ADCY6 POMT2 HES4 TMEM33 DENND4B POLG RPL7A SMARCD3 PAF1 HSPE1 INTS6L RPRD1A FLOT1 PLD2 ABHD16A DGAT1 SAFB FN1 PLPBP TRIO IFI30 UAP1L1 SIRT6 NT5C3B CD151 EFNA1 MMS19 ARHGDIA UBE2Q1 DVL3 BRD3OS CDK11A CCDC74B DDX47 IMPDH2 NOP16 PHF1 DCTN2 QTRT1 NPAS2 NPIPB4 ZNF514 RPL10A TRIM13 CPNE2 KRT8 ZNF692 STARD3 IQCC LPIN3 BTN2A1 MAEA WDR70 PTMA CDK18 USP14 ATG16L2 SLC5A6 RPAP1 ILF2 SPHK1 PINK1 INVS SPAG5 RPS5 IFT172 PCSK7 PSME2 MFN1 CARD19 TM7SF2 MLST8 SLC75A1 HSPG2 MAP3K7 LONP1 SLC41A3 GGA3 P2RX4 NAPEPLD WDR19 RHOT2 TFAP4 TMEM94 KRT18 ELOVL1 RBM5 TRABD SNRNP25 WDR45 SLC37A4 YIF1B DOC2A CAPN12 IFRD2 LRCH4 CAPRIN2 CLPTM1L SETD6 ARL2 HDLBP KLC2 ITIH4 TMEM138 XRCC1 SERBP1 DDX41 C2CD2L ALKBH6 ZNF37A CHD4 CFAP20 EFEMP2 AP1G2 RPS28 IFT122 CNPY3 AKNA MAT2A KCTD19 TUBA4A RPL28 BLTP2 EZH2 ZMYM5 NOP2 RECQL5 PPP4C NACA SRSF5 SNAP23 RBM25 SIRT7 ACTG1 CYB5D1 HARS2 MAP2K7 VPS28 HTT NAPRT JTB CWC15 ZNF438 TBC1D9B CDK10 HSF1 TMEM150A PTGES3 THOC6 HEMK1 NDUFS7 RUSF1 BOP1 RAB24 ABHD1 TOX4 SMOX LTK PFDN5 FBL PIP4P1 RNF213 ZBTB17 RBM6 PGAP3 DDX39A FLII FLAD1 ABCD4 PSMC4 MRPL52 MZF1 NDRG4 TNRC6A SETD4 TRMT13 MDK MRNIP STX18 RPL10 POLR1C CDK2 BRD2 PTCD3 WSB1 CALCOCO1 YBX3 SLC39A9 PNP ARL16 CSK BTN3A3 DPP9 TRNAU1AP MRPS22 TGFB1 NR2C2 KDM2B TPI1 ATP5MC2 TRIM28 GNL2 DCAF11 DCXR FLT4 LRP1 PDZD11 PNPLA7 ZSWIM7 MTCH1 NUP85 DGCR8 STIL DDX5 ESPL1 ECSIT GNB1L CANT1 KIZ ELMO2 PHB2 MRPL53 PAN2 ZFPL1 DPP7 MPDZ KLK4 DEPDC1 ABHD17A FBXW5 ATP13A1 BICDL2 EXOSC10 PLEKHG4 EML3 PSMD13 BDH2 TCEA2 NFATC4 HLA-F HACL2 BAX KANK1 RPS6KB2 UBE2M CCDC28B RRP12 PRRC2A NISCH VCP EEF1B2 NUMA1 GTPBP3 FARSA IDH3B UBE2T OSGEPL1 ESYT1 C21orf58 P3H3 RGL2 SNUPN THOP1 LEMD2 MGAT4B RANBP1 YDJC EXOSC2 UGP2 CLN3 CELSR3 HDAC3 WDR74 NUDT5 POLI DGKZ GTF3C1 ECH1 ZYX ZGPAT GLMN RNF123 COPS5 SNRNP48 BHLHE40 DKC1 BEST1 HLA-DOB ECI2 MAN2A2 C9orf72 CDC37 DDX17 PLOD3 RAB26 RFNG ANLN GABARAP UBA3 FNBP1L NELFE L3MBTL2 TAF1C ATXN2L ADM CCT8 STAT6 RPL41 MATR3 ZMIZ2 QRICH1 ARHGAP35 RECQL4 POGZ ANKRD13B TMEM59L DNHD1 LLGL2 DYNC1I2 ABCC10 N4BP2L2 RABAC1 TSPYL2 STAT2 MTG1 RMP64 PAX3 NONO LLGL1 NT5C DUS1L ZDHHC5 MICAL1 ARHGEF40 MUTYH GPX4 CSRP1 KIF22 HERPUD2 EIF3B ARL6IP4 GTF3C2 MDP1 NCKAP5L SCRIB PSRC1 TGFB1I1 CKB DYRK1B BICD2 OTUB1 DCTN1 NOL3 TINF2 ZC3H14 NCAPG2 FASTK MLX FANCI CEP131 CCDC24 NCLN WDR11 SLX4 ALPK1 ARHGAP21 KMT2D ACADVL PTPN21 SLC35B1 UBXN4 PCBP2 CCDC88A GNB3 HAGHL MYL6 NAA10 STRN4 TRPM4 BSDC1 SKIL AUP1 HDAC7 KATNB1 RETREG2 ILKAP DDX19A KCNAB3 UBXN11 DNAJC11 DDX18 SEC63 CD46 CDK4 ASTE1 NUDT8 PEX1 WRAP73 DRC4 KAT8 DNASE1 RNF40 POLE3 ZBTB35 STK11 CENPV GRK2 F12 FCGRT SUGP2 CREBRF LST1 EFHC1 PTGES2 CERS2 DDX39B DGKA RNF167 CARS1 FKRP AMD1 SLC22A5 USP20 TMEM52 GMPR2 SSH3 HAUS5 EIF2B4 ACAA1 EML2 DDR2 IL17RB SLC9A5 THOC1 ARHGEF17 OTUD5 PSMB4

Column: Table3.xlsx-MXE_MATS_ReadsOnTargetAndJuncti-GeneID
Caption: Click here for additional data file
Genes (778): GART MACF1 TTC8 DGKE TTC13 METTL21A ARB2A PPRC1 HDAC8 FLOT1 NFRKB CCAR1 WDR44 CARF TCF7L2 PAQR3 CEP290 AASS DDX3X TOM1L1 TENT2 AKR1A1 UBE3A SMG7 IMMP1L HPS5 BAD PCCA MZT2A TTC23 SH3BGR PSTPIP2 USP37 XPO1 UBL7 CCDC14 SCRIB CERS4 SETD2 ATF2 NISCH C20orf96 ADAM15 AK8 NPTN RANGAP1 DDHD2 HJURP MYEF2 PYCR2 PRKD3 DCAF17 ATP6V0A1 DGUOK PTPRA BBS1 SLC23A2 ARID4B ANKRD54 AFMID THUMPD3 INPP5A ZNF428 DAGLB RAB1A DENND3 ERCC8 EGLN1 MAT2A METTL17 MKRN1 DMC1 FANCI LIN54 ZNF561 RPS3A CCDC142 LMF2 LYRM1 TSTD2 SUN1 SCP2 ZNF608 ATG4D TTC7B BOP1 SENP2 LUC7L2 NUP85 CIAPIN1 CCDC163 RGS5 DDX21 SLC30A9 EMC8 PPP6R2 NEDD1 PGAP2 PTGES3L-AARSD1 ZMYM1 SH3GLB2 WARS1 SFXN2 LGALSL CS MDC1 STRADA KNTC1 MYSM1 IMPA1 SF1 RPAIN ACY1 MPDU1 MRPS15 GLS PPIH SCMH1 USP45 HARS1 PRDX5 DMKN BCAS3 BCL2L13 ENDOV LAS1L NAP1L4 TSC2 LTAP1 SP3 AGAP3 CNPY3 EDEM2 BLOC1S6 CRCP PPARD ETF1 MRPS18C HAGH DCST2 TMEM42 SLC35D4 NSD1 LIN7B WDR45B ASL ZNF664 TROAP EPB41L1 HNRNPC EWSR1 PHF20 DPAGT1 PCID2 POMT1 DSN1 ZDHHC3 ADCK2 RPSA CLN3 ULK2 BBS7 NCKAP1 P4HA1 PSPH RNF14 TLE2 NUP88 CLHC1 TASOR CKB TRA2A TRPM4 TMEM116 TMPRSS2 CCDC91 GTF2H1 ZDHHC4 VANGL2 PARD3B HLCS FGFR2 LYPLA1 CDK18 PRKN SEZ6L2 MTF2 AGO4 TRIT1 HMGXB4 DDX11 HAUS2 TARBP1 FANCM PIK3CB WDR53 CNOT2 DPH7 QTMAN PPP2R5C MYO6 GABPB2 CARM1 AGAP4 RAB5B RABGAP1 SLC6A8 GSR TONSL CEBPZ SREK1IP1 CORO6 JARID2 KCTD20 MPV17 PPOX ACBD5 UBE2Q1 TSPAN3 FLAD1 OSBPL1A FANCA UCKL1 CSF2RA PIGP STAG1 MDM2 RACK1 RCC2 SEC31A SAXO4 ATP5PD UPF3A CSNK1D VMP1 TFDP1 GOLGA4 FYN OGDH NEURL1B ZC3H14 FGGY HMG20B EIF4G3 CLTA GAPVD1 BARD1 DISC1 IST1 HAUS5 MRPS6 NOP53 SND1 RAN YIPF2 CDK5RAP1 DDX55 UBA2 ERC1 TRIM5 FAXDC2 ZNF133 ESCO1 PAM16 AEBP2 TASP1 SAMD11 BLM DNM1 RBM22 CMC2 DAPK1 EXOSC1 DONSON DYNLRB1 WDR43 CTDSP1 NUSAP1 EPB41L2 AP1G2 MELK DIPK1B POLD1 EBPL RAB28 TUBD1 ELMO3 TCP1 SIRT6 ZFAND4 DNAJC24 ACTR6 FAM120B ACAA1 HDDC2 MTIF3 DYNC1I2 CD40 GALNT7 FGFR3 BSDC1 FBXW4 ANXA5 ZBTB35 TMCC1 ZDHHC5 PTPN13 PCM1 PKM TSLIG1 MANBA EXOSC10 MEGF8 PIGF RAD51D NEO1 SEPTIN2 IRF3 UFM1 PRMT2 YY1AP1 DHRS4L2 ATP11A ABCC1 SLMAP PDLIM7 TK2 MEF2A ZNF518A CNIH4 TSPAN17 MAPKAPK5 CRTC1 NDUFS2 WDFY1 MBOAT2 PHYKPL FRMD8 NFATC3 HMGXB3 CUX1 PTGES3 ELOVL1 NPHP4 CPSF4 ABCF1 ZNF286A RAB18 SLC18B1 CARMIL3 RABL3 RUSC1 SMUG1 CLMN NEXN PBK YIPF4 SHC2 CIMIP2A DPH5 OFD1 AARSD1 C12orf75 MTMR2 LMBR1L CCDC66 MACROH2A1 ATG7 DHRS4 STRIP1 AHI1 FAM135A SRSF11 MYBL2 PRPF40A CRIM1 RAD17 NT5C3B NAP1L1 CNOT1 FCHSD1 SSBP2 ZCCHC17 FCGRT C22orf39 RAD54L ZNF589 PDE8A INTS9 COX10 SWAP70 UBXN4 IDH3A CNEP1R1 MPDZ NDUFA10 MCUR1 RANBP3 MAEA DEF8 WDR45 GSTP1 HDAC10 RUFY1 YBX3 DIABLO ARMC8 RBBP7 UAP1L1 SYNCRIP PSMD12 RPL29 INSIG2 SNX22 DAP3 SNIP1 TSPAN4 CIRBP PUS1 SEC13 CPAP ZNF266 MTIF2 HDHD5 NAA16 VEZT CASP8 OIP5 KANSL3 HMGCS1 GUSB BCS1L PMF1-BGLAP TRIM16 PRR5L TRIM24 RECQL4 ASH2L KIF23 AK2 MPPE1 KDM2B TAF1D PITPNA EIF4G1 ARFGAP2 TRAPPC4 RMC1 EXOSC2 SAE1 PDLIM3 MRPL48 DEK SLC25A35 RPL17-C18orf32 CDKAL1 SLC71A2 ZNF451 SCLY LDHC EPS15L1 YAF2 SHOC2 RBM23 NT5C3A SMIM7 FKBP10 UXS1 NUBP1 ZNF559-ZNF177 TMEM147 GCDH MAP4 TMEM161A HES4 DNAJC10 EML2 CSGALNACT2 TBC1D32 POC1A NASP PRMT7 MAD1L1 FDPS GINS1 SLC37A3 TAB2 RAB34 SRCAP CSTPP1 TMEM65 MSTO1 TGFB1I1 PDE9A FANCD2 SIN3A MAN2C1 SLC66A1 UBXN2A APRT POLQ GTPBP10 COCH CDC16 NSMF SLC38A9 ADCY3 TMEM234 RBM6 AMDHD2 MANBAL POMGNT1 DUSP22 RANBP17 ALDH1L2 ILF2 PPP4R3B CAMTA2 CCDC117 CENPO UNC45A CCDC18 ZNF845 C9orf85 KIAA0319L CCNI CIBAR1 ELOF1 TMEM126B MOK ATE1 TRAPPC13 NDUFA13 FLVCR1 LETMD1 NBPF9 TANGO2 SUMF2 EIF3L ELMOD3 KHDRBS3 TADA3 ATAT1 WIPF2 CYB5A ZMYND8 IGFLR1 BRCA1 USP1 DDX19A LRWD1 SNF8 TBC1D15 R3HDM2 ACAD10 KIAA1191 VCAN TMEM165 ICA1L TLE1 EPN1 PARPBP POM121C UBE2F ISYNA1 HSF4 FAM169A SPTLC1 TPM3 MRPL20 TIMM50 PTPA PHYHD1 UBE2C AUP1 GPATCH2L CIZ1 WDR20 NPRL3 AMBRA1 ZFP62 CFAP69 CCM2 FOXM1 IRAK1 UQCC1 WRAP73 GIT2 CERCAM INTS14 SUZ12 TRMT2B RPL17 DENND4B PNKP TMEM14B SHROOM1 ADGRB1 RAD54B RNASET2 KNL1 NAAA PFKL ANKMY1 UQCRH FAM184A CCDC125 VPS29 RER1 ZRANB3 RPS2 DUS2 MORC3 SEC61A2 MRNIP PTGES2 GRB10 NBPF15 GPR108 RBM39 NADK CDK10 TRIM41 TSC22D2 FMR1 CDK4 ST3GAL4 ANKRD12 DESI2 GTF2H3 APP ELOC ZNF691 FBXL4 MAP4K5 MAN2B1 EPB41 ROBO3 MAPKAP1 SLC35A1 ILK CTNS ZNF146 ZBTB20 CENPH YWHAE UBXN2B ICMT TAF1C SAXO6 RNPEP MDM4 NMT1 OBSL1 ZYG11A RNF4 UBA1 MAPK14 SRP72 STPG1 MON2 FASTKD1 MFF BCL2L11 MEGF6 FAF2 KRI1 PLEKHA5 PSMB3 RPL18A GRHPR UCK2 ESYT2 SYNJ2BP-COX16 CDK5RAP2 PHF21A DGKQ VPS53 LARGE1 UBE2D1 DLG1 XKR8 RALGPS2 INTS4 TMX3 KANTR SLBP DCUN1D4 CARD8 ACAP3 DLST ARIH2 C2orf92 ST7L FAM50A HMGN2 RPS6KC1 EIF3J TIMM23 TCAIM CD46 COX7A2 POU6F1 SLC35E3 METTL26 BTG3 DST B4GALT4 RBSN LSM14B STRN3 MAPK12 MRTFA RPS18 ATAD5 MCM3 ZNG1A TNFRSF25 CSNK2A1 TADA2A PTK2 DBF4 TRPT1 HACL1 N4BP2L2 LARP4 IFT122 ZNF821 SRSF5 FGFR1 FKBP1A NUP205 DSCC1 MGME1 MSL3 MRPL4 EIF2D ATP2B1 MSH6 GALT ALDOA ARHGAP44 HMGN1 CHCHD2 DKC1 HM13 EEF1G INPP5B PMS1 ERCC6 RWDD4 GAA ACACA CSPP1 AGFG1 XRRA1 BORA WNK2 MAPDA ALDH18A1 MCM8 NDUFA5 COPS3 WNK1 BRD8 ZNF721 ASCC2 COMMD4 GSTO2 RPS10-NUDT3 MRRF EZH1 FAF1 TRIO INPPL1 RNPEPL1 SLC25A32 ARHGAP4

Column: Table3.xlsx-MXE_MATS_ReadsOnTargetAndJuncti-geneSymbol
Caption: Click here for additional data file
Genes (780): DLG1 NAP1L4 EIF2D SNF8 IMMP1L ANKRD12 PSMB3 RAD51D RALGPS2 ELMOD3 MDC1 ULK2 NSMF ZNF821 CCDC117 NAAA FBXL4 TMEM116 EPB41L1 MRRF CPAP AKR1A1 ADCY3 SCLY EMC8 EZH1 RBSN NBPF15 MEGF8 PBK CARD8 ZNG1A LIN7B ZBTB20 FKBP1A CUX1 ARB2A KHDRBS3 CNOT1 MYO6 MAN2C1 CCDC14 HMG20B DNAJC24 RNPEP SNIP1 CS FASTKD1 ZDHHC3 LARP4 SWAP70 LARGE1 MSL3 COX10 FDPS RAB1A MAP4 ATP6V0A1 ELOC POLD1 CCDC142 RPL18A CCDC66 MAPKAPK5 PAM16 SLC30A9 PARPBP BARD1 TMCC1 UBE2D1 RABGAP1 NCKAP1 ARHGAP4 IDH3A ZFAND4 HMGXB4 ICA1L CENPH EXOSC2 SYNCRIP CPSF4 CIMIP2A ZRANB3 CEP290 SEC31A MCM8 PLEKHA5 BBS7 ESYT2 YAF2 TMEM147 NASP MICOS10-NBL1 FGFR2 TSLIG1 PDLIM3 BCAS3 TK2 SREK1IP1 SP3 CKB PRR5L PHYKPL ALDOA TMX3 SYNJ2BP-COX16 DDX3X ERCC8 PSMD12 POMGNT1 NUP205 RBM39 INTS9 WARS1 PDE8A AASS C20orf96 TLE2 CRIM1 ATE1 NFRKB RPS18 ADCK2 IST1 CCM2 MDM2 MACROH2A1 MPDU1 BSDC1 SLC18B1 MAPKAP1 FKBP10 UBL7 FAM135A AARSD1 SAXO4 UQCRH BBS1 TTC8 DSCC1 TENT2 GSR FAM50A CIZ1 INSIG2 RAB34 TLE1 POM121C ROBO3 SND1 ZNF559-ZNF177 FAF1 BCL2L11 UBA1 MFF LIN54 LETMD1 TBC1D32 RMC1 TAF1C ZNF845 PRMT2 HDAC8 VMP1 SUN1 TGFB1I1 EEF1G NDUFA5 AMBRA1 NOP53 ARID4B CSNK1D ZDHHC4 RAN AK8 CRTC1 LYRM1 EPS15L1 TRIM24 TUBD1 IGFLR1 YBX3 TRAPPC4 WIPF2 TOM1L1 TASP1 CTNS EGLN1 RUFY1 SMUG1 STRN3 POLQ CD46 CDK5RAP2 PRMT7 CERS4 HARS1 SCMH1 SLMAP TMEM161A FGGY RANBP3 EPB41 DDX19A LDHC BCS1L APRT FGFR3 HAUS2 NUP88 ZNF691 HES4 C22orf39 SF1 AGO4 ETF1 PCCA KCTD20 TMEM14B ZNF266 CERCAM SLBP SIRT6 SHC2 TASOR UNC45A MEF2A ASCC2 DDX55 MAP4K5 RAD17 NPHP4 TADA2A NMT1 WNK1 RAD54B MTF2 PITPNA ZDHHC5 MEGF6 GOLGA4 TCP1 RNPEPL1 GALT COCH MACF1 DYNC1I2 SRSF11 RAD54L ASH2L UXS1 DAPK1 PTPRA RNASET2 IMPA1 LMF2 CCDC125 ELOF1 DPAGT1 TSC2 ISYNA1 ATG4D UPF3A MRPL48 FLOT1 UBE2Q1 LAS1L DHRS4 RPL17-C18orf32 CCDC18 HPS5 RAB18 PTGES3 RER1 SLC35D4 HDHD5 SLC23A2 MPV17 BTG3 NISCH EIF4G1 EIF4G3 CLN3 MRTFA APP NFATC3 ANKRD54 TFDP1 UFM1 ESCO1 ZBTB35 ZNF561 PMS1 USP45 DUS2 CENPO SRP72 TSC22D2 P4HA1 PHF20 MRPS6 TONSL BRCA1 SCRIB RACK1 NEDD1 FYN UBA2 DDX11 TMEM165 WDR45B PTPN13 LMBR1L HJURP SHROOM1 QTMAN TTC7B INPP5B INPP5A CD40 EXOSC10 TRIM5 INTS14 STRIP1 AMDHD2 PPRC1 DMC1 RCC2 KDM2B SEC61A2 DAGLB GTF2H1 CCDC163 KIAA0319L ZC3H14 ATAT1 GSTP1 DDX21 POMT1 YWHAE PDLIM7 TAF1D DGKQ NAP1L1 CDK5RAP1 MYEF2 TSTD2 UBE2F CLTA ALDH1L2 USP1 FLVCR1 GINS1 C2orf92 C12orf75 PYCR2 RPS3A MRNIP SAXO6 GABPB2 FCGRT PRKN EDEM2 PCID2 SIN3A CDC16 GCDH RUSC1 TSPAN3 DHRS4L2 CSTPP1 NUBP1 HMGXB3 ANXA5 FAM169A CYB5A GAA CCNI HNRNPC BLOC1S6 MOK PTGES3L-AARSD1 ZYG11A BLM GART ZMYM1 MDM4 CHCHD2 CEBPZ CAMTA2 EML2 TRPT1 TMPRSS2 TTC13 TCAIM RAB28 SEC13 EPB41L2 CCAR1 INTS4 PNKP KANTR XRRA1 WDR43 SCP2 MRPL20 SAMD11 ZCCHC17 ICMT TADA3 PGAP2 PTPA ABCF1 BRD8 DGKE CDKAL1 TRMT2B GLS PIK3CB STPG1 RANBP17 SUZ12 SLC25A35 DCUN1D4 MAN2B1 DDHD2 ADAM15 DSN1 POU6F1 MON2 TSPAN17 DST WDFY1 NUP85 VANGL2 ARMC8 UBXN2B FANCA CORO6 DENND3 UBXN4 DBF4 MAPK14 KNL1 MTMR2 YIPF4 CDK4 PRPF40A SH3BGR OIP5 SLC25A32 SLC35A1 FOXM1 SCO2 MAT2A TIMM50 TRIT1 CARM1 HACL1 MKRN1 SMIM7 RPL17 HAUS5 SETD2 MAD1L1 FAXDC2 GPR108 ARFGAP2 NEURL1B NEO1 DONSON TSPAN4 VPS29 NPRL3 ARIH2 MORC3 GALNT7 AUP1 SENP2 ST3GAL4 CNOT2 RABL3 AGFG1 FLAD1 RPS2 PSTPIP2 SLC35E3 CIRBP RBM6 CTDSP1 TRAPPC13 RNF14 TMEM234 FCHSD1 ZNF286A RBM23 PFKL RANGAP1 CLMN TNFRSF25 FAM120B RPL29 HMGN2 OBSL1 DAP3 CSPP1 AGAP4 CASP8 METTL26 GTF2H3 ALDH18A1 CSGALNACT2 SLC38A9 RECQL4 SLC71A2 DNAJC10 PHYHD1 ENDOV RPS10-NUDT3 MZT2A MRPL4 ZNF451 LRWD1 UCKL1 RAB5B NEXN ARHGAP44 WDR45 PTGES2 PRKD3 AEBP2 SHOC2 RBM22 MTIF2 NSD1 ACAD10 PAQR3 ILK MPDZ ANKMY1 UBE2C WRAP73 XKR8 FAF2 MANBA PDE9A ACTR6 CNEP1R1 WDR20 SUMF2 SFXN2 TANGO2 FRMD8 RBBP7 EIF3J DEK GTPBP10 ADGRB1 LYPLA1 METTL17 PRDX5 ACAA1 DESI2 ZNF133 TRIM41 EXOSC1 STRADA CARMIL3 DCST2 UBE3A TRIM16 HM13 PPP6R2 SAE1 SSBP2 TRIO THUMPD3 NDUFS2 KNTC1 NT5C3A PMF1-BGLAP MATR3 UAP1L1 COPS3 ZNF721 RWDD4 PARD3B FANCD2 NAA16 SEZ6L2 YY1AP1 ELMO3 GIT2 GSTO2 OFD1 NADK N4BP2L2 UQCC1 MBOAT2 HLCS TMEM126B FAM184A MYSM1 ST7L RNF4 DPH5 CIBAR1 DCAF17 TARBP1 SPTLC1 AK2 PPARD KIAA1191 R3HDM2 HAGH DNM1 ACBD5 PUS1 DISC1 YIPF2 GRB10 AFMID AP1G2 DGUOK LSM14B CCDC91 ATF2 HMGCS1 DMKN COX7A2 ASL PIGP MRPS15 ZNF428 TCF7L2 GRHPR RGS5 EWSR1 ACAP3 SLC66A1 GPATCH2L VCAN PPP2R5C ZNF518A XPO1 DIPK1B ACY1 NPTN AGAP3 ZMYND8 EPN1 TMEM65 TTC23 EBPL ILF2 HMGN1 WDR53 PPIH ABCC1 ATG7 PTK2 INPPL1 WDR44 BCL2L13 ZNF589 PPP4R3B LTAP1 MELK SH3GLB2 ATP11A ZNF608 OGDH MAPK12 HSF4 ATP2B1 CIAPIN1 NUSAP1 BAD C9orf85 MYBL2 MSTO1 DUSP22 DENND4B RPSA CSF2RA IRAK1 DEF8 CARF JARID2 MCUR1 TBC1D15 DPH7 PHF21A COMMD4 TIMM23 PIGF STAG1 FGFR1 ZNF664 KRI1 CLHC1 DYNLRB1 SNX22 TRPM4 RPS6KC1 NDUFA13 TRA2A AHI1 OSBPL1A RPAIN IRF3 ZNF146 BOP1 METTL21A ERC1 UBXN2A GUSB MSH6 MAPDA FANCM SMG7 PKM ATAD5 VPS53 NDUFA10 VEZT MCM3 USP37 TPM3 CNIH4 POC1A HDAC10 CSNK2A1 FBXW4 IFT122 SLC6A8 TMEM42 B4GALT4 CMC2 MPPE1 CDK18 FANCI MGME1 KIF23 MTIF3 PCM1 WNK2 UCK2 MAEA ATP5PD SRCAP CFAP69 GAPVD1 ACACA MRPS18C LUC7L2 MANBAL ELOVL1 BORA ERCC6 CNPY3 DIABLO HDDC2 DKC1 FMR1 SRSF5 KANSL3 ZFP62 PSPH NT5C3B EIF3L NBPF9 SLC37A3 LGALSL CDK10 DLST TAB2 TROAP PPOX CRCP

Column: Table3.xlsx-A3SS_MATS_ReadsOnTargetAndJunct-GeneID
Caption: Click here for additional data file
Genes (1394): TMEM41B YIF1A SUN1 DENND10 KLHL17 MAP4K4 RNF126 TNFRSF1A LGALS3BP TRNAU1AP AFAP1L2 RPS6 HROB ELAC2 SSH3 RRAGB TSLIG2 SMYD4 DMXL2 PRPF38B VPS52 DGKD ANO8 BAZ2A MAPK12 EXD3 AKAP13 PRPS2 INTS4 PSMC3 SUMF2 ZBTB44 E4F1 MGRN1 WDR11 TPCN2 APBB3 PDXDC1 FCF1 COQ9 LY6E FBRSL1 LIME1 NDUFS2 CAPRIN2 SGTB SLC4A2 BUD31 NUB1 ARL2BP SELENON PLRG1 ACADVL NPRL2 NOP14 MYO9B MMS22L ULK3 RPA3 UBR5 AP2A2 IFRD2 FLOT1 SECISBP2 ZNF598 NSUN5 ZUP1 PON2 TNIP1 GUCY1A1 DHX38 ANP32E FANCA CLSPN MAP4K3 PGAM5 SEPTIN6 RAB24 PMF1-BGLAP COL6A2 FLT4 NASP TPCN1 LRRC45 THADA PHF2 MIB2 CLK2 CCDC34 KIAA0753 CUL1 DUS3L FBXL4 XRCC3 IGHMBP2 ERGIC3 CIAO1 RGS5 TECR EMC9 SEM1 DMTF1 FUBP1 MFN2 PKP4 MAN2C1 OGFOD2 RUFY1 STX10 HIPK2 GSTZ1 RNF216 ABCC10 PPP1R3F CELF5 SMC4 SPAG5 KLK2 HYOU1 MAGED1 RPL27A TRA2B ATP5PF WDR54 HPN RPP30 METTL15 MYO15B ACTG1 PITRM1 HECTD1 COBLL1 BEX2 ARFIP2 SMARCA4 INPP5E PPP6R3 SMC5 MPHOSPH9 ERRFI1 XRCC1 LMNB2 RNPC3 OCEL1 CC2D1B SERPINF1 ATPAF1 PHRF1 ZNF557 GHDC RAC3 AUP1 ODC1 TRAF7 MCUR1 METTL3 NUP88 CNOT10 REEP4 TTYH1 BSDC1 MCM8 CARM1 TRRAP GRK2 LTA4H PNISR PSMD9 GPATCH4 NCAPH PCBP4 PTGES2 BRCA1 PTPRS MBD1 BRCC3 OTUD5 DPY19L3 SCAF11 SYNE2 ZNF559 TUBGCP6 PPP6R1 SNCB NPDC1 PFKL INTS10 NADSYN1 ZNF343 FKBP2 HTRA2 LMAN1 ITGA7 CUL9 HNRNPH1 OBSCN MRPS11 CACNA1H MCMBP UCKL1 UBE2M SMTN INO80E LMNTD2 SREK1 SCRN2 PCGF3 DENND2B NDOR1 UBE2Q1 PROCA1 RHBDF1 POLR2G CDC27 REXO1 CNTROB JAG2 MCM3AP MRPL58 CNPY3 CRLS1 ENTREP3 SLC25A1 RRP1 SMURF1 FNBP1 PQBP1 ZNF335 SON WWP2 NAE1 SAMM50 FAM24B PAQR6 TBL3 GRHPR RPAP1 SRSF5 CCDC74A COMMD4 PMM1 ERCC2 CBY1 ABI1 MICAL1 PRKCZ PDS5B SBF1 LUC7L3 PKMYT1 GAK EXO1 C21orf58 TRAPPC11 COMT NOXA1 NAGK JMJD7-PLA2G4B TGFB1 APC PRPF40B MROH8 TPM2 ENY2 MLX NOP2 CLPB MTERF4 DDR1 PRKD3 SVBP ESYT1 TSEN54 PDLIM7 PLK4 SPC24 NBPF9 MAPK9 KDM5A PPAT TRIM41 ATP5F1A NVL BACH1 FAM219B PIDD1 FAM149A NMT2 PCSK4 DDB1 RECQL4 ZCCHC8 PRIMPOL BLM MRE11 HERC2 DKC1 NDUFS7 PALS1 EPRS1 MSI2 ANKS1A RARA GUK1 BRD9 MAP2K7 TARS1 NDUFAF6 VARS1 TMEM234 KHSRP ORC6 CCDC74B CNDP2 HNRNPDL LIG3 DDOST LSM14A METTL17 ABCC5 CABIN1 SIK3 WDR45 EIF4A1 M6PR CPSF4 ZNF232 TMEM134 CNIH4 DNAJC7 ZNF655 CEP97 IP6K2 NUP188 BBS4 TXLNA ANKRD13D POLR3G ISOC2 EDC3 DSN1 LETM2 SZRD1 FOXRED1 EIF3G PHYHD1 ALPK1 CIZ1 TUT4 FGFR1 ISYNA1 SMARCD1 ARHGEF2 TARBP2 ATP2C1 IQGAP3 GART ANKLE2 DUS1L CTSH MRGBP SEPTIN7 PNKP SUPT7L TAF9 GABBR1 FAM50A THRA FKBP4 UBXN6 TMEM59L TMBIM6 SH3GLB2 ACAD10 PPFIA1 MAGED2 EIF2B3 RBM23 OSGEP EML3 MGAT4B OTUB1 RINT1 POLD2 PSMD2 SLC43A2 CLASRP SNX2 MRNIP PARP3 HDAC8 FKBP10 HSPA9 TMEM141 BCAS3 PAK1IP1 TRIM39 PDCD2 U2AF2 KMT2B MPPE1 NFATC2IP ZFAND2A NCLN SLC25A23 KNTC1 CTDNEP1 PCED1A TMEM268 PIK3R2 SELENOO DACH2 DOP1B IARS1 DNTTIP1 TONSL CELSR2 VASP IST1 NEO1 SLC22A5 HECTD4 AMD1 FANCI CUL7 STRN4 MTSS2 RAVER2 CNNM3 EFCAB7 C8orf82 DUSP11 NBPF15 RUVBL1 DNAJC10 TCF19 TBC1D9B CMTR1 STIL SLC43A1 CENATAC CENPM DEF8 PRMT7 VPS33B L3MBTL1 DOCK3 NFX1 CPSF1 ZC3H14 MVD AMDHD2 ZNF410 QKI CCDC138 SPTBN4 CUEDC2 HINT2 ITPR3 RAD52 KTN1 UBR2 ARL8A HDLBP RPS5 SPAG9 PHKG2 ZNF496 MAN1B1 CTNNB1 SLC25A39 NR1H3 CENPT FARSB ASIC3 KCTD10 PLEKHM2 CCNJ PFDN5 CLDND1 LZTFL1 ACSS2 HECTD3 HDHD5 NRSN2 SPDL1 PPP5C SLC29A2 WDR81 YWHAQ COPS2 ENTPD6 EHMT1 RPL5 CNBP TBC1D31 EIF2B5 CLPTM1L EXOSC10 SCAF4 CDK10 HEXD NSD2 N4BP2 RAB3D HNRNPA2B1 ERVK3-1 IVD KRCC1 DLST PSMC6 WDR48 POFUT3 METTL26 MAPK15 TMEM63A P3H3 ARFRP1 BTN2A1 RBM5 PUS7 EZH2 CBARP EBF3 FBXL6 NUF2 TRMT13 TNNT1 WDR75 RNF20 LARS1 FHOD1 MASTL KIAA1191 SFT2D1 RHOT2 SRM DHX30 MAP3K15 ARHGAP27 ADCY3 MTFP1 EIF4G1 RNASEH2B COPG1 TAF1 CARS2 ARHGEF1 DDRGK1 CASP9 PCMTD2 RPS15 DCAF8 CIAPIN1 PHYKPL MYL6B MYNN RHEBL1 CCNF SFXN1 POLR3D OGFR ELP4 SRSF2 LYPLA1 UBXN4 RAB34 U2AF1L4 KDM3B IMPA1 WDR6 MORF4L2 EIF3B USF2 UBAP2L ARHGEF25 TIMM9 HERC4 ECPAS ACTR5 ZNF384 PIGQ ATG4D MSI1 TMEM231 IKZF5 GLI4 TBC1D32 RACK1 NUP205 ZNG1A DNAJC21 TCP1 PALB2 ILK RTCA MCM10 SORBS3 DNASE1 PIGK RPL7L1 LONP1 HOXC6 CORO6 MYBL2 ELOVL1 SYNGAP1 CSTPP1 PHF20 UQCRC1 ANAPC1 PDHB DDX19A CTDSP1 LTV1 FAM3A FAM133B LLGL2 NRGN ETFA YPEL3 NEMF ZNF462 CDC37 NREP SCMH1 MARF1 HDAC2 DYNC1I2 CERS4 TPI1 CHD1 ALKBH1 CHFR RHOQ NME4 DHPS TSC2 C5orf22 DHX29 FDPS ARMC9 RIOK1 ENOSF1 TIAL1 ASNS KSR1 TUBGCP3 FAM76B SELENBP1 ARNT HEATR5B ATXN7L3 RPL37 DHDDS ENOX2 ZNF282 CCT6A GCAT SLC2A8 MRPS10 DDIT3 TUBB2B B9D1 TMEM165 ABHD16A TRAF4 MORC2 XRCC5 SYNRG USP5 NEK7 ZNF274 PLEKHG2 TRMT2A GK5 LRPPRC PHF3 TBX1 SGSM3 G6PD KIF15 UBA2 IL11RA PLEKHJ1 PLAGL1 RAB3GAP2 PIH1D1 FOCAD ABCD4 NCOA6 GLT8D1 BOP1 SPOUT1 NPC1 FBXW2 RANGAP1 EIF3D RPS6KB2 DNHD1 ZC3H11A SF3B2 ZCCHC10 MTRR CHD7 SLC68A1 C1orf159 KANSL1 RAD23A PTPN2 THOC2 RMDN1 MRM2 PRAME TNPO3 PCNA PLCB3 TIA1 DTX3 RITA1 TOP6BL RPL10A MAP7D1 ZNF326 MLST8 EPS8L2 TJAP1 MED24 CAMTA1 ATF1 STK25 STXBP2 ENAH CAST SLC41A3 SEC61A1 BRD2 PCSK6 POLQ RABEP2 UBALD1 JAK1 GSTM2 NSFL1C SNX1 IFT140 DYRK1B ENO2 EME1 AAAS DDX42 POGZ WAC ECHDC2 WSB1 FCSK WRAP53 YY1AP1 ANKRA2 SLC35B1 DLG1 HDAC10 PANK3 CTU2 POLR3A AVL9 KMT2C EI24 GNPAT TCHP ASS1 CC2D1A DDX41 COPE CLPTM1 WDR90 SUPT20H SCYL1 AIRIM MOV10 PHF21A SLC39A13 S100PBP RTEL1 GIGYF2 CIB1 ABCB7 SLC26A11 DDX23 DLD OFD1 EFHC1 ATP2A2 ATXN2L FUS KLC1 SPOPL GTF2H3 PCID2 LSR ACAD8 PDCD11 EMD DDX39A GPAA1 SIGMAR1 ACHE CSDE1 EPB41 MTCH1 HSPBP1 DYNC1LI1 XRN1 SRPK1 SPCS2 BRD7 TMEM259 ZNF276 TOMM70 ABCF1 OAZ1 KLC2 DVL2 DPH7 MKS1 ELMO3 MARS1 FBXL5 LRRC75B CLNS1A POMGNT1 PPP2R3B RGS16 EEF2 PYCR3 CCNB1 SDF4 SCAP NPAS1 ZNF23 HDAC5 WDR45B CPNE1 NLRX1 CALCOCO1 EXOC1 NOL4L CWC27 ALKBH6 FAM193B CENPK GRK6 ARID1A CLGN UBE2B EDC4 AKT1S1 ANKRD54 VEZT RPL30 CHERP MCM3 C17orf75 EYA4 ATAD5 ETAA1 CCDC66 HYI HAUS5 GAA ASAP2 ZDHHC21 POGLUT1 PSMA7 APRT MMAB PLPP5 LETM1 MRC2 LUC7L2 MCRS1 PAM SMARCC2 MTRF1L HMG20B INSR MTREX TMEM91 LAMTOR4 TMEM94 GSTA4 TTLL13 PSRC1 PFAS KIF22 TPM1 CASC3 NDUFAF5 RPS6KA6 ZZZ3 RNF44 DPM1 ADA SNUPN UTP14A P4HB COL9A3 SPTAN1 RXRB NOC2L PYGL MCM4 AAMP B4GALNT1 TMEM161A SRSF1 UBE4B SUN2 NICN1 SHMT2 GOLGA7 GTF3A HRAS ACAD11 BDP1 AFF1 SEC31B ZNF33A BUB1 CDCA7L GSPT1 GNB2 ITGB1BP1 ZNF846 KANSL3 ZNF24 TMX2 LDLR SENP6 QTGAL GBA2 SLC12A9 HDGFL2 ELP1 APTX PAXX CNOT3 ULK1 CD46 RFC2 PRDM16 TPD52L2 EXOSC8 VEGFA CCDC112 UQCRQ ACAD9 PPP1R9B SLC37A3 FBXW5 DHX9 PXK CFAP69 TRPC4AP RBM41 KATNB1 DEK TAF1C VPS26C SNRPA1 RNF138 WDR1 PRC1 SERBP1 RPRD1A INTS11 DOCK7 TUBE1 PHGDH TRIM37 NBPF11 SCRIB DDX11 GMPPA CEP170 RNF181 PPIE D2HGDH DNPEP RPL13A TMEM179B FKTN PYCR2 PARP2 SAAL1 BRD4 ARHGAP4 CERCAM SLC38A10 ERMARD PLAA KIF14 ST3GAL4 SNX17 BIRC6 UBA1 TFE3 ERI3 GARIN5A DNAJC17 CUX1 IMMT BRD8 ACE ZFAND2B SUGP1 MARK3 TPGS2 BAG6 GINS4 BTN3A2 NR1H2 CALD1 PTPN18 CACTIN ANKRD11 FDX1 PTK2 MAP7D2 ZMYM3 ABCC8 PLA2G6 PTGES3L-AARSD1 APAF1 AGTRAP DIS3L RBCK1 ZNF561 MRPL39 GPS1 FIRRM NME7 SDF2 PPP6R2 STRIP1 ACAP3 AP1G2 AP2S1 WDR62 PHB2 GCN1 MRPL52 PSMC5 ZNF711 CDADC1 SMPD4 ALDH1L2 LARGE2 LYPLAL1 NFKBID MPV17 POLG PAN2 ADGRL1 TRAPPC10 UBE2D3 ZNF446 ICA1L STT3A TMEM185A PHTF1 AARS2 RSL1D1 ZNF83 AASDH COPS6 ERI2 PCBP2 PRPF40A GSTK1 CENPA RNASET2 TCFL5 XPOT EBF4 CDC45 NUDT4 NUMB TAF1D SUGP2 SIRT2 NFKB2 EHMT2 GTPBP2 RPAP3 SCPEP1 TNPO2 PRMT5 TPR SMARCE1 SAP30BP ALAD STC2 VAMP8 SERINC3 FNBP4 ZSWIM8 TRAPPC14 GIT2 UNC45A SRRM1 UROS IFT22 AGFG1 POLDIP2 FARP2 BRSK2 HACE1 UBXN11 ARFGAP2 SAP130 WDR27 DZIP3 TMEM183A DENND5A LEMD2 SETD5 CDK18 ANKHD1 MMS19 ADAM15 CCDC174 RELA DXO ABHD11 RASGRP1 ARHGAP39 NSUN6 APMAP NTHL1 PSMC3IP SLC9A5 FAAH NAT9 CYC1 AP5Z1 MDC1 FMR1 ZNF839 NSMCE2 LTBP4 FBF1 DCAF4 LAMA3 MSTO1 SLC25A37 PLXNB2 GLOD4 SRRT ZNF76 SLC6A8 VCP EBNA1BP2 PSEN1 ZDHHC1 CIRBP SMG5 CLU G3BP1 WDR76 NUBP2 PRDM5 SMARCAD1 ZNF740 TRIP10 HNRNPUL1 WNK1 EPOR PDCD6IP TXNRD2 CKMT1B PABIR2 QARS1 SETDB1 SCARF2 RBFOX3 TRPT1 STAU1 CARS1 PGAP2 CARD8 TMEM25 CAPZA1 FBXO44 PTP4A2 THOC6 RNPEP ZNF124 NR2C1 PRRC2A APBB1 GGCX MINK1 MELK SLC22A17 ADAM9 PACSIN3 UCHL5 USP9X SMAD4 ARSA DGCR6L PBK MUTYH NSUN2 KMT2A PEA15 RBM42 TRMU COCH PPP4R3B PDCD4 GTPBP3 NUP43 PGGHG UIMC1 TOPBP1 PPP2R5D DGKZ KCTD3 KLHDC4 CSE1L CEP295 ROBO3 YLPM1 KIF2C NSD3 RGL2 TOE1 GSTP1 ADSL CAPN2 ARRB2 DRC4 SEC22B MYL5 FASTK PPP4C TECPR1 CCDC61 GLMN MTA1 DDX51 RIOX2 PGD RAP1GAP RABGEF1 CDC16 KIF7 INPPL1 CDC7 EDF1 SAP30L ERGIC2 CLK3 IDH3A RAD54L EMC8 ANKRD36B ZMYND19 SPTLC2 GGT7 GTF2IRD1 CCNDBP1 LETMD1 TRIOBP MLXIPL CIART TTF2 DRC12 WHAMM LIG1 RUVBL2 CCS TRIM66 B4GALT3 ILF2 PMFBP1 PIK3C2A NUCLEOLIN NPHP4 VPS13A MEIS3 CEP192 DRD2 APH1A PIGT SART1 TBC1D17 RRP36 FOXP4 FANCG RALGAPB BTN2A2 CSNK1E CAMTA2 GPR108 PPM1K MUS81 PKD1 WDR26 ERFE RPL37A TOM1L1 POLE PLEKHH2 USP40 ZNF692 TAF12 RRP9 TCF25 PNPT1 MXD1 VPS16 STK36 DERL1 CTTN TCTN3 CCDC180 ACTR2 PDS5A GALT CACNB3 RPS15A CYP2R1 HCFC1 SKIC3 CYFIP1 BAP1 CYB5R1 RSRC2 DDX3X ACTMAP EED ACVR2B DCST2 MYH14 ZDHHC16 SF1 TPRKB MROH1 BEX3 CCHCR1 ZMYM2 POLRMT SHLD2 RRP7A VPS37B COX11 MFSD11 NOM1 LAMB1 NISCH MECR EIF4A2 VDAC2 CAPRIN1 C1orf35 ZP3 DPAGT1 LIX1L SMNDC1 PHF7 C6orf62 TNRC6A GTF3C2 KIF18B NFKBIB ST7L DLG5 SLC26A6 USP34 CDCA3 ALG6 PTMS SAMD4B NUP62CL NAGLU ESPL1 TSLIG1 EWSR1 NUDT5 RASGEF1A HMGN2
